Source: Rummagene, which extracts columns of genes from supplementary tables. Genes are given as human symbols even where the study used another organism, and not in the table's order.

Genes (9): AR, ATF3, GAPDH, KLK5, NKX3-1, PDE9A, PMEPA1, TMPRSS2, VHL
Column: mmc1.docx-2-Gene
Caption: Supplementary Materials

Paper: PMC6034581
